Source: Rummagene, which extracts columns of genes from supplementary tables. Genes are given as human symbols even where the study used another organism, and not in the table's order.

Genes (5): IL17A, TNFRSF13B, TNFRSF13C, TNFRSF17, TNFSF13B
Column: v1.xml-Table_5-Unnamed_0

Paper: PMC4529793
